Gene lists read by software from the paper's tables and supplementary files (Rummagene). Names were converted to human gene symbols, whatever the organism studied; row order is not kept.

Genes (81): ABCG1, ACTA2, ADA, AK3, ANXA1, APOE, ARPP19, BNIP3, BTG1, CD79A, CDKN1A, CHI3L2, CHIT1, CLU, COXFA4L3, CRIPT, CSRP2, CXCL8, CXCR4, DDB2, DDIT3, DUSP14, EIF1B, FAS, FDXR, G0S2, GADD45A, GAL, GCC2, GDF15, H1-2, H2AC6, H2AJ, H2BC11, ID3, ISCU, KLK4, MAP4K4, MDM2, METTL9, MLF2, MT-CO1, MT1E, MT1G, MT1H, MT1M, MT1X, MT2A, NCF1, NMB, NMRK2, OMG, PCNA, PHLDA3, PKD2L1, PLIN2, PMAIP1, PTGDS, RBP1, RGS12, RPS19, RPS27L, RRAD, RRM2B, S100A10, SESN2, SLAMF7, SLC35E3, SLC3A2, SPRING1, ST13, STK17A, TAGLN2, TIMP3, TNFAIP6, TNFSF9, TP53I3, TXNIP, UPP1, YBX3, YPEL3
Column: Table_4.xlsx-venn_result-Unnamed_1

Genes (63): ACTB, ACTG1, ANXA2, ANXA5, APOC2, ARHGDIB, ARPC1B, ATOX1, ATP5F1E, BCL2A1, C1QA, C1QB, C1orf162, CALM2, CAPG, CCND1, CHI3L1, CIRSR, COTL1, CTSB, CTSD, CTSZ, CYBB, CYP1B1, DBI, FABP5, FBP1, FCER1G, FCGR1A, FDX1, GALM, GAPDH, GBP1, HAMP, HCST, HLA-DQB1, HLA-DRB1, IGSF6, ITGAX, ITGB1BP1, ITGB2, LGALS1, LIMS1, MNDA, MSR1, NCAPH, RASSF4, RPL37A, S100A9, SH3BGRL3, SPARC, SPP1, STAT1, TGM2, TM4SF19, TMSB10, TMSB4X, TPM4, TUBA1A, TUBA1B, TUBB, VIM, ZFYVE16
Column: Table_4.xlsx-venn_result-Unnamed_3

Paper: PMC11036887
